Paper: PMC2957684
Gene lists read by software from the paper's tables and supplementary files (Rummagene). Names were converted to human gene symbols, whatever the organism studied; row order is not kept.

Column: 1471-2105-11-S7-S16.nxml--Unnamed_0
Caption: in Figures 3 and 4 while the calculated binding energies are summarized in Table **1**  Free binding energy of SAHA and TSA - Homo sapiens Class II HDACs ComplexesHomo sapiens Class II HDACsHDAC4HDAC5HDAC6HDAC7HDAC9HDAC10
Genes (6): HDAC10, HDAC4, HDAC5, HDAC6, HDAC7, HDAC9
